Gene lists read by software from the paper's tables and supplementary files (Rummagene). Names were converted to human gene symbols, whatever the organism studied; row order is not kept.

Genes (107): GPAA1 HLA-DMB MRPS28 SNX16 PIWIL2 TAF2 MOCS1 ETF1 NAPRT DCTN6 MAPKAP1 ARL3 UBA7 HLA-DQA1 QARS1 NDUFAF1 IL7 ETFA LINGO1 ODF1 ATP6V1C1 NOX4 MED30 MED8 RPS20 NPRL2 CLU PROCA1 KIFC2 DHX16 DOK2 BRD2 BMPR2 PABPC1 BNIP2 PTBP2 BAK1 HMG20A MAK16 RPL8 SLC12A1 ALG14 ENDOV REELD1 OTUD7A ACTR10 ANK1 DCAF13 RECQL4 DGAT1 SCAPER HM13 DAG1 METTL15 DPH2 CDC5L ATP6V1H ARTN CNNM2 COPS5 ESRP1 DNMT3B GPSM3 CSPP1 GCN1 ARHGEF10 ADCK5 EPHX2 DALRD3 SNX15 CENPB IKBKB GNL1 MEF2C PPP6C CALB1 IFRD2 C6orf136 NCOA2 UBE2Q2 CTXN2 COL19A1 CTSB KIF18A CKS2 COMMD5 CDC20 BMP1 CD40 HLA-A CCDC24 FAM167A COL9A1 COX4I2 CCDC71 RNF122 HLA-DMA NXPH4 CACNA2D2 PPP1R3B LRRC73 RASSF1 SPPL2A KIF6 LSM6 SGK2 ARHGEF7
Column: supplementary_table_4_bbae502.xlsx-Sheet1-Unnamed_1

Genes (109): NEIL2 TMEM115 OXGR1 QKI RPL8 ZNF704 RECQL4 BRD2 SF3B5 PTK2B HLA-E CALB1 PTBP2 UBE2W DOK2 TRAF3IP2 HLA-DMA MTMR9 TM2D2 NCOA2 DCTN6 TDRD1 RASSF1 WDR6 REV3L RSRC1 SGK3 TAF2 UBA7 TCEA1 ZNF596 KIFC2 MEF2C KIF18A PEX2 NPAS4 OPLAH SLC12A5 PSIP1 DALRD3 P3H1 RAB32 GFRA2 NPRL2 TMEM266 HLA-DPA1 MRPS28 COL9A1 RBM39 SEMA3B PRR3 SIN3A SNUPN TLR4 TNF NTRK3 TRPM7 OSGIN2 RPS10 UBOX5 RNF170 MPL ERI3 RPS18 STMN2 SLC12A1 RNF39 CCNT2 HLA-DQA2 ZFAND1 GNL1 GMPPB ZFP57 TSPAN3 MFGE8 TMEM161B PSMB9 TRAIP VARS1 KAT2B LRRC14 NIPAL4 HPR TXNL4B SPPL2A PARP10 ATP6V1H USP4 CSF1 GABBR1 RBPMS CLIC1 PLIN3 PABPC1 VDAC3 IGF1R HLA-DMB NCKIPSD TUBE1 RREB1 GDF6 PPP1R42 ZNF34 RNF123 IPO13 RPS20 SNORC PPP1R3B PRKDC
Column: supplementary_table_4_bbae502.xlsx-Sheet1-Unnamed_2

Genes (532): PFDN6 XKR6 MYC HLA-DPA1 TOP1MT PTBP2 FAM110A MDC1 VPS51 EPHX2 CLK3 UTP23 RAB5A ULK3 NELFE RPS20 ABI2 MTMR9 SPEF1 MTRF1L CD83 STAU2 PSMG4 PRKAG1 RPLP2 PPP3CC RND1 LEPR SORBS3 TXNDC9 EGFL8 TCEA1 RASSF2 ARHGEF10 VCPIP1 CCNT2 NEIL2 IGF1R RNF146 PAN3 EEF1D CTXN2 EIF6 SLC35B2 METTL15 TGS1 SYNJ2 E2F5 CDC26 LOXL2 SLC29A1 SHBG B3GAT1 RALY PLEC TTPA CTNNB1 MON1A IL20RA SART1 KDM4A TNF PPP1R16A TXNL4B DHX38 C1orf50 PPP6C MOG VPS52 CD151 UQCC2 TPD52L1 MAN2C1 CHRNA7 FANCA MYLK2 DMAP1 PHF20 ASH2L SRXN1 COX4I2 KIFAP3 ZWILCH MYL9 RIMS2 B4GALT2 KIF21A TRIM39 PAQR8 TNXB RSPO3 PLEKHA7 MBOAT1 BAK1 MOCS1 FGF17 IPO13 GPT PRRC2A KLC1 IL20RB CCHCR1 SZT2 ERMAP TDRD1 KAT6A MST1 YBX1 GTF2A2 KIF7 ITPR3 IPO11 IP6K2 SNX1 KIFC2 PTPRK COMMD5 HDAC1 DOCK3 RAB6A TNFAIP3 PAIP1 FGFR1 SOX7 RAB23 MDN1 PPT2 NCOA2 PIGU GLB1 ARHGAP5 GINS4 NDUFAF6 POLG EIF2S2 DMTN TAP1 GFRA2 CIB1 ELOC KCNIP2 ARHGEF7 TRIM27 OSGIN2 DECR1 CUL7 MCCC1 AP3M2 ERCC8 BNIP2 FURIN DNMT3B MRPS11 RPL8 MRPL30 HLA-DPB1 AIF1 ATP6V0D2 TRPC4AP RPN2 CLU CD40 EXOSC4 DLGAP2 ADGRB1 AAR2 JPH1 PML DAXX HPR ENTPD4 ITPA ARHGAP39 MEF2C TFB1M GAPVD1 ATP6V1H SYNGAP1 CCDC66 INTS9 CPSF1 TMEM67 CNNM2 RPL7L1 RHOA PXDNL AMT LSM1 ZMYND10 ASPH PABPC1 SMARCA2 PTPRF ERH NEU1 ZC3H3 PSIP1 HLA-A LRRC14 PARP10 ATP6V1C1 SNTG1 TRPS1 ABCF1 ACAD9 LIPT1 GNAI2 UBE2W KPTN RBM39 PEX7 PPP2CB MED30 RASSF1 TAF2 RPE COPS5 PLCB1 PSMB9 ALG14 VIRMA KLHDC8A RYR3 FBXO43 BYSL GPR156 SPAG4 PRR3 HLA-DMB NADSYN1 L3MBTL1 RIMS1 FARS2 ENY2 PNPLA2 PPP2R3A ERC2 RAPGEF3 DHX16 WWP1 RPL30 MED19 UBA7 CLIC1 VARS2 UNC5D UBE2V2 STAM ELP3 HMGA1 BCLAF1 GTF2E2 MCM3 LSM6 SNAP91 PIK3C2A ATF6B PUF60 IDNK LPIN3 GABBR1 HNRNPK USP19 IKBKB ERCC4 NPM3 IFT20 HMGN3 UBXN8 UQCC1 EEFSEC MED8 CYC1 HBS1L CALB1 DRC5 DPYS RUNX1T1 HLA-E ENDOV POLR3D NICN1 IFRD2 CKS2 LAMA4 CTSB MAP3K5 PHF20L1 PMP2 E2F1 PIGV TRIM26 SDCBP ZNF23 KAT2B ERLIN2 SPAG1 NECAB1 KATNA1 NSMAF FYN VWA7 MCM9 HEMK1 VPS28 CACNA2D2 NCKIPSD ATP2B1 TRAF3IP2 PTK2B PIDD1 SEMA3F MGAT2 RBL1 SGK3 GGT7 PEX3 LINGO1 OPLAH PKIG SNX15 PPP1R3B PINX1 CNBP DCAF13 SLC27A2 ASIP EDEM2 EYA1 GPAT4 HLA-DQA1 UBE2J1 REV1 NAPRT TMOD2 RECQL4 ECHDC1 GNL1 ARID1B PCM1 EDC3 WASHC5 TREM2 BSN TLR4 DLG5 RB1CC1 TDRKH PPP2R5D CDC20 MST1R PIK3C3 CHD6 RBPMS SACK1H STK3 IMPA1 TIE1 HLA-DMA RPP21 INTS1 DDX39B GSTA4 UBR5 MECR BMP1 DGAT1 ETF1 PBRM1 HSF1 SUPT3H LAMB2 PKIA MCMBP MAK16 CAPN1 ELMO2 HLA-F GPAA1 SYBU AHI1 RPS18 GATA4 ESRP1 TUSC3 MTFMT GMPPB AGPAT1 KCNIP1 CENPB CCDC14 TNKS ETFA EHMT2 XPO7 RSRC1 UMPS SF3B2 DRC2 COMMD7 BCKDHB PLAT UBXN2B GTF2H4 SCRIB HMG20A APOM PIP4P2 CHCHD7 MAN2A2 ODF1 TMOD3 SLC39A7 MYH7B ADA TRPM7 ARTN ABCC8 YWHAZ FNTA DAG1 MAN2A1 LSG1 ATP6V0B WDR6 VPS13B ELOVL1 GCN1 NPTN SGK1 PRKDC GOLGA7 SF3B5 MMP24 USP8 EIF3H BMPR2 LEPROTL1 UCHL3 BRD2 HLA-DQB2 POLR1C CCNH MYO18A NRP1 DDX23 CDC5L GSR TPX2 BOP1 SHARPIN PENK GSS ST3GAL6 RPS10 LCA5 CDYL RRAGD DPH6 PPCDC PIKFYVE BAG6 SLC12A5 DTNBP1 TRIM39-RPP21 DSN1 PRP4K HLA-DQA2 PLCG1 HCK FAM167A SEMA3B PPP2R2A LTV1 COL11A2 MRPS18A RGL2 ZMYND8 ACTR10 CNTN2 VARS1 NT5C2 QKI TXNL4A NFYA POLB LSM2 MROH1 QARS1 SRSF12 LTBP3 ZFP57 RXRB TERF1 IP6K1 GNMT FDFT1 RNF170 CHD7 EDEM3 NPM2 DUT HMGCLL1 BCL2L1 RBM5 ANK1 PEX2 NCOA6 REV3L PRAG1 MRPS28 TPD52 IMPDH2 RABEPK NPRL2 SDR16C5 CNKSR1 PDP1 EXT1 VDAC3 RIPK2 SIN3A NEIL1 MSRA PTK2 PARN YTHDF3 INTS8 PRIM2 MPI NTRK3 MAPRE1
Column: supplementary_table_5_bbae502.xlsx-ppi_show_combine_all-Unnamed_2

Genes (551): CDC20 DRC2 SYNGAP1 RBL1 IPO13 SUFU NSFL1C ERCC8 USP8 VCPIP1 SNX15 B3GAT2 NPM3 RPL30 CCDC62 BCKDHB UNC5D SDCBP DRC4 LSM6 HYAL1 FGFR1OP2 BAG6 AGPAT1 ERLIN2 NSD3 CCAR2 SRSF6 E2F1 DLG5 HMGA1 BNIP2 RMDN3 MED19 PPFIA1 ITPA MOG GFRA1 MDC1 LOXL1 CSF1 GABPB1 ALKBH1 CREB3L4 MDN1 SNX1 MPI CENPW HNRNPK EPHX2 NDEL1 NSMAF ASH2L SOX7 RPN2 PKIG ZWILCH RBPMS TDRKH PHF20L1 RAD21 DNMT3B GABBR1 PML ACSS2 DHX16 NAPRT UTP23 DAXX BMP5 UBR5 HDAC1 RSRC1 SDR16C5 SUPT3H PPP3CC PABPC1 CTSB DOCK5 HLA-DQA2 RPL8 MAPRE1 REV3L MED30 GTF2E2 DECR1 GGT7 LRRC14 KDM4A PAN3 TOP1MT TUSC3 SYNJ2 RPL7L1 RASSF1 ZMYND10 ABCF1 TGS1 SMARCA2 TRAPPC9 TPD52 KLF10 RAB5A TDRD1 TRIM39 CPSF1 HLA-DPA1 ELMO2 IGF1R DALRD3 DLC1 PFDN6 PTK2B STAR ATP6V1H ELOVL4 PANK2 MAPK15 CHD7 FAM167A ATP6V1C1 SIN3A WHR1 UBE2W CLK3 CBFA2T2 PABPC1L RPP25 PTPRF RBPMS2 TBC1D31 SLC39A7 COMMD4 NECAB3 FZD3 COPS5 VARS2 GMPPB UBE2J1 PPP2CB ETF1 DST SRSF12 MOCS1 DCTN6 BRF2 SLC23A2 POLR3D TAF2 RPE PRRC2A NOX4 ERC2 REV1 PDP1 PLCG1 EIF2S2 COMMD5 MTRF1L RB1CC1 RBM45 PXDNL CD83 CCNT2 SDC2 FOXH1 SHPRH SF3B5 PRKAG1 PBRM1 RAPGEF3 MCCC1 BCL2L1 PIK3C2A PCLAF MFHAS1 PPP2R2A PPP2R3A RPS18 DHX38 HSF1 EXT1 MYEF2 TRDN AHI1 KIF18A DOCK3 ARHGEF7 SGK1 GNL1 FANCA DUT HSF2 XPO7 ODF1 ELOVL7 ZC3H3 CACNB3 YBX1 SZT2 GNAI2 LTV1 TREM2 MAK16 PPP2R5D CD40 ADARB1 UQCC1 DAG1 PIGU MYL9 DLGAP2 KIF6 PAIP1 ELP3 POLB SMARCC1 ESRP1 HPR EXTL3 PPT2 EEF1D FBXO22 CALB1 FNTA CDC42BPB B4GALT2 UBXN2B CLU MRPL30 MTMR9 STAM CHMP4C ADA EXOSC4 MCPH1 NCOA2 KIF21A USP4 PLPBP DDX23 RPLP2 GPAT4 SPPL2A CYC1 PIP4P2 PPP1R16A NOTCH4 BYSL FYN MECR LEPR ENDOV DPH2 INTS9 TTPA KAT6A EEFSEC DTNBP1 UBA7 IKBKB PTPRK RBM5 ASPH IFT80 UQCC2 MMP24 NEIL2 HLA-DPB1 ZDHHC2 PEX2 TMEM67 GCN1 PRKDC HLA-A MGAT2 LAMB2 ARTN SEMA7A PPP1R11 RXRB PIKFYVE SACK1H ICE2 TSPOAP1 IPO11 TLR4 CHCHD7 PIK3C3 NDUFAF1 ATP6V0D2 RHOA MCM9 INPP4A TIE1 IL7 HCK LINGO1 CDK2AP1 CKS2 FGF17 RIPK2 MTERF3 CDH22 TRIM39-RPP21 COMMD7 IDH3A UBOX5 PSMB9 DAAM2 AFTPH DDX39B SLC25A22 SEMA3F HLA-DMA DCAF13 XKR6 MON1A KLC4 BAK1 PLAT TERF1 QARS1 EDEM3 ACSBG1 HLA-DQA1 PEX3 TAP1 PIWIL2 UMPS MRPS11 MYH7B NT5C2 ACAD9 SORBS3 JPH1 TRPC4AP UBE2V2 ELOC ATP2B1 LY96 FUCA2 E2F5 PRIM2 TNF TNFAIP3 MRPS28 PEX7 COX4I2 CHRNB3 KAT2B ATF6B NPRL2 FARS2 TPD52L1 SHARPIN NRP1 MYC APEH TNXB TRIP4 ALG14 RECQL4 RGS20 NTRK2 UBR2 RALY PTK2 TPX2 AGPS HOOK3 PINX1 GPSM3 MROH1 HLA-DMB RPS6KA4 CSK MBOAT1 CD151 PUF60 YWHAZ TXNL4B PLEC AHCY CTNNB1 TRPS1 GRIK2 QKI ERCC4 TXNL4A TMOD2 GTF2A2 ULK3 TXNDC9 DMAP1 EDC3 MST1R SIRPG SCRIB ITPR3 ADGRA2 ARHGAP5 GFRA2 RASSF2 BMP1 MED8 BSN C8orf82 MAPKAP1 IP6K2 PHF20 POLG VPS51 MAP3K5 GLB1 NEIL1 RAB6A CDC26 NCKIPSD VPS28 NPM2 PHC2 CDC25B INTS10 PCM1 WASHC3 PPARG TCEA1 SART1 CDC5L PARP10 EIF6 PNPLA2 BRD2 SF3B2 AQR BAG4 HLA-E YTHDF3 PIDD1 CCDC14 NFYA SLC6A9 GPAA1 GSTA4 RBMS1 NPTN MRPS18A TFB1M CNTN2 DOK2 NELFE KPTN PCMTD1 VARS1 MTFMT GINS4 ARPC5L RBM39 AIF1 KMT5A TRIM27 NRXN2 WWP1 IL20RA TMOD3 PLCB1 GDAP1 PEBP4 APOM LSM1 DGAT1 NBN RNF123 MRAS BOP1 VIRMA EDEM2 RAB2A MAN2A1 HLA-DQB2 RGS22 CMC2 NCOA6 MFGE8 VDAC3 RPS10 IMPDH2 SRXN1 KLF13 GSS FDFT1 CNKSR1 RND1 RSPO3 PLIN3 MSRA CUL7 NADSYN1 EIF3H FGFR1 SGK3 DCUN1D1 INTS1 LAMA4 HLA-F RPS20 RGL2 LSG1 PPP2R5B KCNIP1 SLC24A5 SPEF1 ANK1 PSIP1 ERI1 GSR ARIH2 EHMT2 LSM2 CSMD3 HBS1L MEF2C METTL15 ENTPD4 COL11A2 SPAG4 ARHGAP39 CSPP1 TNKS KIFAP3 MCMBP PRP4K PPP6C IP6K3 TRAF3IP2 TACC1 SGK2 TIPIN MCM3 GPT AMT IP6K1 NR4A2 DLGAP4 QRICH1 GTF2H4 RNF39 IFRD2 SNTA1 EFHC1
Column: supplementary_table_5_bbae502.xlsx-ppi_show_combine_all-Unnamed_3

Genes (18): UQCC2 AEBP1 GATD1 LSMEM2 ECM1 SLC25A22 LMBR1L ICA1L PIDD1 RHEBL1 PNPLA2 NBEAL1 HYAL4 RPLP2 HYAL3 SPAM1 PRKAG1 LMO7
Column: supplementary_table_6_bbae502.xlsx-Sheet1-Unnamed_2

Genes (1185): PDE10A SNX16 OSR2 SMARCC1 POLR1C KLC4 ADAT2 EXTL3 CUL7 MCPH1 DUSP15 HELZ BACH2 COMMD4 SGK3 FANCA BCL2L1 ADHFE1 RBM5 CCHCR1 LRRC14 TEX29 SLC35H1 APOM TM2D3 RPLP2 PKIG NECAB1 GRINA FKBPL CHRNB3 MDN1 ST3GAL3 IP6K3 TM2D2 SUFU RBM39 COL22A1 TBC1D31 VIRMA CYP26C1 CDKL2 RBMS1 IDH3A MBOAT1 HMGCLL1 DRC2 BAK1 PEX7 UBR5 CCDC24 IQSEC1 ANKRD6 XPO5 SNORC CPNE1 ZNF705G HS3ST5 RNF19A MPHOSPH9 PPP2R5B TFB1M SPAG4 ENDOV PURG MAP3K5 CDC42EP2 CCDC62 MROH6 TAF2 PLEKHO2 SRSF6 MON1A REELD1 BORCS7 CENPW PIP4P2 SIM1 LRRFIP2 MSRA SF3B2 C8orf48 TRDN NPTN RPL7L1 TRIP4 EDC3 HGSNAT VCF1 ARHGAP5 DPH2 ICA1L BAG4 SART1 UBXN2B CENPB NKAIN3 TGS1 HMGA1 SEMA4B SRSF12 GSTA4 AHI1 ATF6B TMEM161B LSM1 MYRFL PSTPIP1 TCEA1 ZNF517 ENPP2 FABP7 INTS8 MCM3 MROH1 ZNF654 RPS20 TSPOAP1 AP3M2 RBM12B DLC1 ADCK5 WDR97 PDP1 LYG2 MDFI NFYA ZNF7 TMEM64 GNMT TP53TG5 ABCF1 PKIA DST ADARB1 LOXL2 NRSN2 ARL2 GPR20 ICE2 DLGAP4 TONSL STK3 MTUS1 RNF122 MTFR1 KPTN ESRP1 TOP1MT TOMM6 LY6G5C MFGE8 CCDC71 IQCH PIWIL2 MRPS28 PPP1R16A EXOSC4 MTFMT RNF220 PSIP1 ARMH1 NRG4 ZC2HC1A CDH22 NEU1 PTK2B DMAP1 QRICH1 ERMAP KLF13 RGL2 PTPN9 LSG1 TMEM115 DSN1 RPL30 CYB561D2 PABPC1 CCDC25 NT5C2 DUSP18 FBXO22 C6orf136 HR JPH1 VSIG10 DPP8 TMEM53 PM20D2 CLK3 SLC27A2 BNIP2 HMG20A RNF39 GRIK2 HERC1 MEGF11 NEIL1 VPS13C B4GALT2 EDEM3 CAPN11 PPP6C UQCC1 UBOX5 IL7 ERCC8 NPAS4 HAPLN3 IQCJ-SCHIP1 HCK PTP4A3 ELOC COL11A2 CACNB3 SORCS3 ZWILCH TNXB BOP1 ZNF623 PCMTD1 IFRD2 GDF6 EHMT2 KIF21A MMP24OS ASPH TACR2 FAM89B RBM45 CALB1 RPS10 HLA-E SATB1 PEX2 LEPROTL1 SGK1 NOTCH4 PPP1R3B LYRM2 ZMYND10 CA12 FAM135A SACK1H SRXN1 CSPP1 LRRCC1 DALRD3 TRIM39-RPP21 COMMD5 NPIPA1 OPLAH CFAP43 SNTG1 LEPR CD83 RBPMS PANK2 CUTA ARPC5L KIF7 ARRDC4 RAB34 PCLAF NIPAL2 CHRNA7 C3orf18 ANK1 IKBKB PRAG1 LRRC75B PTPRF USP3 GMPPB VSTM2L TSC22D2 YTHDF3 GTF2A2 NRXN2 ZC3H3 SLC12A1 CHD7 PPP1R42 C3orf62 REV3L OSGIN2 SH3BGRL2 NSD3 LTV1 LSM6 OPRK1 LRRC69 ITPA TNKS RSPO3 FURIN PARP10 ETF1 CIBAR1 SLC20A2 PPARG HBS1L PRKDC GOLGA7 ELP3 APEH DEF8 STYX KIF18A DAAM2 CSNK1G1 NR4A2 LYSMD4 SLC33A2 CRYGN USP12 PLEKHA2 ZFAND1 TRPS1 NUCB2 ERICH1 XKR7 HM13 PLSCR4 TPD52L1 FBXO9 ASH2L DPY19L4 BHLHE22 PCBP4 DDX39B C8orf33 CCDC171 RAB6A HSF1 COL19A1 NPRL2 TTLL9 CLIC1 ZNF34 NOX4 CCDC7 GINS4 SNX15 DLG5 YIPF3 PABPC1L SVBP ZNF250 GPR156 TREM2 SF3B5 PRP4K RPP25 CFAP57 RNF24 CHCHD7 HDC HDAC1 SLC25A37 MEF2C MTMR9 RNF123 ADAM33 SIN3A MSH5 ARHGEF7 MAN2C1 AGPAT1 RPE CD40 ZNF641 NUDT16L1 NAA80 AHCY FBXL17 GPAT4 ACTR5 LRP12 NPM3 DCUN1D1 NSMAF TPX2 NDEL1 RAB43 FUCA2 QKI HYAL3 AQR ZFTRAF1 RAPGEF3 BAG6 VPS13B EPHX2 INTS10 NICN1 TDRKH GLI4 VPS52 FDFT1 EYA1 FAM229B RGS8 PDIA2 DGAT1 IP6K1 ERC2 SLC6A9 NCOA6 RGS22 MYH7B ZFAND2A PPP3CC AGPS SYBU TUBE1 GLB1 QARS1 ULK3 HLA-F RBPMS2 CREB3L4 LOXL1 C22orf39 YWHAZ IPO13 LOC102723728 ZNF706 TCF25 RABEPK RMDN1 CDC5L CLVS1 CCM2L SCAPER PIK3C3 XKR6 TTC12 UBE2Q2 RPS6KA2 IFT20 CSGALNACT1 MTERF3 ARMC1 KDM4A PLAGL1 GGT7 RASSF2 GAPVD1 TXNL4B DDHD2 MFHAS1 SGK2 FAM120AOS EYA4 DAXX GEM SLC25A20 AIF1 HAX1 CTSB APOBEC2 STOML1 TRPC4AP SLC23A2 MRPL30 TMEM67 ANKRD46 NEIL2 DCTN6 E2F1 HLA-DQB2 GNL1 SCG3 SMOX MCCC1 ATP8B4 LINGO1 ZNF343 WASHC3 NDRG3 GRM4 MTCL3 ATAT1 TPD52-MRPS28 RYR3 B3GAT1 RREB1 BIN3 DTNBP1 DOCK3 TIPIN TTC28 SERINC1 TMOD3 ISG20 IDNK C2 CCDC188 IRAK1BP1 SPIDR TXNL4A PROCA1 SH3BGRL3 EFCAB10 FAM110A LRRN3 SOX7 FGF17 TMEM230 SDC2 ERH MAPRE1 KLC1 PATJ ALKBH1 PTBP2 HLA-DMB CNPY3-GNMT FAM227B TRIM26 RXRB HTRA4 SAPCD1 SLC25A12 SLC2A10 PRR3 TTI2 NBN RAB23 PHF20 GPSM3 MCM9 PAAF1 TPD52 MST1 ETFA UBE2V2 KIAA1755 INTS1 CAPN9 ZNF23 PIGU POLGARF NOL4L INPP4A REEP4 MYO18A RAB5A MLIP PXDNL MRAS FSD2 SNRK COL9A1 SLC35G2 WDR11 LPIN3 ACTR10 SIRPG CLU CCAR2 PIDD1 PLEKHA7 RIMS1 ACSS2 CDK5RAP3 EGFL8 VARS1 ANKDD1A MOCS1 DRC4 SPPL2A SYNGAP1 ZNF707 DENND3 NPIPA2 PSMB9 ASIP TSPAN3 EEFSEC RTN1 IGF1R PRRC2A MOG DNAAF9 ADGRA2 PRKAG1 TRIQK CPNE8 SLC12A5 KCNV1 FAM167A GTF2E2 VPS28 TLR4 TDRD1 SORBS3 EXT1 CYB561D1 ID1 MTCL2 EIF3H ATP2B1 SCRT1 PMP2 INKA1 LY96 ADGRB2 TTC23 ECHDC1 CDC26 DNAJC12 GSS CNBP GNAI2 PRDM2 CUEDC2 ZBTB35 MAPKAP1 POLG SYNJ2 RAB2A GFRA2 VPS51 UTP23 DDR1 TIE1 SIGLEC14 STAM RILPL1 EIF2S2 PDLIM2 LY6H PXMP4 VWA7 RBM6 MED30 LMBR1L HSF2 TP53RK AAR2 PXDC1 HMGN3 EMC2 ERI3 ZNF704 DUSP26 CAPN1 IL20RA SDR16C5 ALG14 CHD6 RASSF1 ZDHHC14 GSDMD KIFC2 SMARCA2 SLC44A3 SLC26A7 IMPDH2 TOMM34 CBFA2T2 CPNE3 TM9SF4 AFTPH L3MBTL1 PPP2R3A CSMD3 HLA-DQA2 CIB2 ARID3B EFR3A NCOA2 STAR STMN4 GABBR1 KMT5A CD151 PLCB1 C8orf82 ATP6V0B EEF1D THAP5 NOMO2 PHF1 SPAG1 IFFO2 ERGIC3 CKS2 CAMK2N1 LYSMD2 REM1 CHMP4C ELOVL7 VDAC3 BYSL PDXDC1 CCDC152 SZT2 RBL1 BRD2 NECAB3 ME3 SLC25A22 MATN2 SEMA3B FBXL6 E2F5 ZNF335 FOXP2 ARTN RPL8 ISLR LIPT1 LTBP3 LAMB2 TMEM266 HLA-DPA1 ZFP41 TBC1D2B SYCE1L KCNK7 LSM2 NAPRT CAMKV NIPAL4 MYC RAB32 PPT2 YBX1 CDK10 HOOK3 GABPB1 EDEM2 DLGAP2 SLC35G5 SMIM18 TTPA TSPAN11 LOC124909494 COMMD7 SMIM40 TMEM14A RCCD1 C8orf34 USP19 RUNX1T1 TXNDC9 MANBAL KLF10 GPT KLHDC8A EGR3 IMPA1 PIK3C2A TTLL7 RNF217 SIPA1 HLA-A SEMA7A CACNA2D2 DEPDC1B PLEC DCAF13 UBL7 PML CIB1 HLA-DMA NTRK2 SDCBP PTK2 UMPS TNFAIP3 KAT6A TNF SLC35B2 SERGEF UBR2 MAN2A2 SUPT3H HSPA12B STMN2 SLC29A1 UBXN8 FGFR1 ARID1B OXR1 SCARA3 ERCC4 MDFIC HNRNPK MYL9 VXN PLAT SNUPN ST3GAL6 ARHGAP39 HPR NRBP2 CDC25B TMPRSS5 PNRC1 RLBP1 MRPS18A ZNF311 NIM1K DAG1 MAPK15 SHPRH MYLK2 CA8 TJAP1 NTRK3 CFAP46 NDUFAF1 BCLAF1 ARIH2 KIF13A KAT2B GSR OTUD7A ADGRB1 MMP24 FOXH1 LCA5 BMERB1 RCN2 ATP6V1C1 CPA6 FSBP CTXN2 HLA-DPB1 DPH6 PEBP4 ENTPD4 ZNF691 SAMD12 CCDC66 MAN2A1 GIGYF2 CDC20 LMBRD1 GFRA1 TRIM39 P3H1 UNC45A FYN ZMAT4 ZDHHC2 FAM162B HYAL1 C6orf47 ADGRB3 PEX3 PIGV PPP1R11 PTPRK PENK NFKBIL1 SEMA3F ERLIN2 ATP6V0D2 PHIP CDK18 MGAT2 DDX19B DHX38 POFUT3 FREM1 SFXN2 PHC2 RRAGD PFDN6 ELMO2 NCKIPSD SCAMP2 FOLH1 SLC39A4 LOC124903757 PARN MICU3 BMP1 ABCC10 HNF4G LRRC73 PHF20L1 P4HTM TRAIP MED19 TSNARE1 CSF1 OXGR1 PPCDC SARAF GPAA1 CILK1 COL23A1 CA2 RSRC1 MAPKAPK3 FAM219B LIN28B POLR3D MAPK6 TOX NQO2 EIF6 PLIN3 RHEBL1 R3HDM2 STAU2 DOP1A RB1CC1 USP8 GCN1 CHLSN RPS18 LCTL HMBOX1 KATNA1 GOLGA8B PIKFYVE IP6K2 NPM2 RNF207 PPP1R10 WASHC5 TRAPPC9 ACOT8 PCIF1 FBXO43 TRIM27 VEGFA CCDC92 GBF1 NSFL1C TERF1 POLB GALNT3 ADAM9 KIF6 CNNM2 BRF2 NADSYN1 DDAH2 DNMT3B PUF60 SKIC8 ARHGEF10 RPN2 TAP1 BRAT1 CRACDL NELFE ACSBG1 CCNH SMIM19 SNX1 IPO11 KCNIP1 DAPK2 TRPM7 COX4I2 DOCK5 KIFAP3 DOK2 CNKSR1 SHARPIN PPFIA1 UBE2J1 CCDC184 SNTA1 ITPR3 KCNIP2 B3GAT2 INTS9 RPP21 DECR1 OTUD6B BMPR2 RWDD3 MYBL1 C8orf89 TACC1 PPP2CB AMZ2 VPS33B PPP1R18 EFHC1 ZMYND8 ARL3 CFAP144 CEP20 FKBP7 USP4 LSMEM2 RBIS CSK PNPLA2 UBAP1L MTRF1L ACAD9 SLC25A45 CASP8AP2 SCRIB LAMA4 CDC42BPB FBXO16 HEMK1 FAIM IL20RB GTF2H4 H1-7 CYC1 SHBG MCTS2 TMEM70 DDX23 INA SMPDL3A ABCC8 NRM MED8 DRC5 LGI3 SKIC2 GDAP1L1 CSPG4 VARS2 RND1 BSN FNTA SLC24A5 UBA7 UNC5D INSYN1 SCHIP1 CTNNB1 WWP1 CCNT2 KCNK17 RNF170 SPEF1 FHIP2B MPL RMDN3 LOC107987457 GFUS SLC45A4 SLC52A2 MPI METTL15 C8orf88 MST1R SULF1 RAD21 CCDC14 FOXS1 PCM1 REV1 PSMG4 TMEM68 ST18 PEAK1 KIF13B PINX1 PRIM2 TP53INP2 C1orf50 COPS5 PPP2R2A ELOVL1 MRPS11 CEP250 RECQL4 SMAP1 XPO7 FZD3 ZNF705B TRMT9B MCMBP MMP24-AS1-EDEM2 BCKDHB KIAA0408 AMT MTRFR RALY PPP2R5D DPYS RAB5IF ODF1 GPX1 PAN3 ANKRD13B RIDA CDK2AP1 PKIB PAQR8 RNF146 DMXL2 RIPK2 TP53INP1 RGS20 MECR PAIP1 EPHA7 ENY2 GATA4 ZNF251 FGFR1OP2 UBE2W DMTN FARS2 MYEF2 WBP1L RIMS2 PLPBP ADA ATP6V1H TMOD2 CPSF1 DUT RNGTT TUSC3 CNTN2 DHX16 THAP1 ERI1 BMP5 SLPI ZFP57 CCDC33 LEMD2 PCDHA11 ELOVL4 MDC1 SNAP91 UQCC2 PLCG1 TMEM106C NDUFAF6 TMEM125 NRP1 KCNS2 OAZ2 CDYL DZIP1L RPS6KA4 MTDH LYG1 IFT80 OSBPL6 HLA-DQA1 DBNDD2 ABI2 NXPH4 SCAMP5 MITD1 EPM2A NCOA5 GDAP1 TEX264 CMC2 NFS1 WDR6 MROH8 SLC39A7 TRAF3IP2 MAK16 GDE1 UCHL3 KCNN3 ZNF696 PBRM1 WHR1 BPIFA1 POU1F1 GLDN C8orf74 RHOA TTLL6 ADAM32 EPB41L1
Column: supplementary_table_7_bbae502.xlsx-Sheet1-Supplementary_Table_7_Annotations_of_all_the_causal_genes_revealed_by_eTWAS_and_sTWAS

Paper: PMC11479714 (part 2 of 2)
